Gene lists read by software from the paper's tables and supplementary files (Rummagene). Names were converted to human gene symbols, whatever the organism studied; row order is not kept.

Genes (6): C2, C3, C4A, C5, C6, C7
Column: pone.0192540.s006.xlsx-het-Unnamed_20
Caption: included in one subgroup, and the remaining 70% were assigned to the admixed group (**S6 Table**)  Detailed individuals characteristics: Geographical origin, usage, heterozygosity values (Fis), group assignations according to the DAPC and STRUCTURE at K = 4 and K = 8 analysis.(XLSX)  Click here for additional data file

Paper: PMC5805323
